Paper: PMC11391506
Gene lists read by software from the paper's tables and supplementary files (Rummagene). Names were converted to human gene symbols, whatever the organism studied; row order is not kept.

Column: Supplementary_Data3.xlsx-Sheet1-Table_SIII_Differentially_expressed_genes_co-expression_module_genes_and_genes_overlapping_between_them
Genes (1340): ABCA8, ABCC3, ABCC6, ABCC8, ABHD3, ABR, ABTB2, ABTB3, ACAA2, ACACB, ACAD8, ACAT1, ACBD7, ACOX2, ACRBP, ACSF2, ACSM5, ACSS1, ACTN1, ADAMTS14, ADAMTS5, ADAMTS9, ADCY1, ADCY8, ADCY9, ADIPOR2, ADK, ADM2, ADTRP, AGR2, AGRN, AGTR1, AHNAK2, AK4, AKT2, ALDH1A1, ALDH1A3, ALDH2, ALDH3B1, ALDH4A1, ALDH9A1, ALOX15B, ALOX5, AMIGO2, AMOT, ANAPC13, ANGPTL4, ANKEF1, ANKRD37, ANKRD46, ANKRD9, ANO6, ANXA1, ANXA2, ANXA3, ANXA6, APBA2, APOA1, AQP4, AR, ARAP1, ARF6, ARHGAP10, ARHGAP19, ARHGAP23, ARHGAP24, ARHGAP36, ARHGEF10L, ARHGEF2, ARHGEF26, ARHGEF38, ARHGEF40, ARL4A, ARL4D, ARMCX3, ARMCX6, ARRDC4, ARSJ, ASPNAT, ASRGL1, ATIC, ATP10A, ATP11A, ATP1B3, ATP6V0E2, AVPI1, AXIN2, AXL, B3GAT1, B3GNT3, B3GNT7, B3GNT9, B4GALNT3, B4GALT6, BAG3, BAIAP2, BAIAP3, BANK1, BASP1, BAZ1A, BCAP29, BCAS4, BCL2L1, BDH1, BEAN1, BEX1, BFSP1, BHLHE40, BID, BLACAT1, BMAL1, BMP1, BMP4, BMP8A, BMP8B, BNC1, BNIPL, BRINP1, BRINP2, BSPRY, BTG3, C15orf62, C16orf89, C17orf107, C19orf33, C1QL1, C1orf115, C1orf116, C1orf226, C20orf96, C2CD4A, C2CD4B, C3orf18, C4A, C4B, C6orf132, C8orf48, CA11, CA4, CABLES1, CACNA1H, CACNG4, CADPS2, CALR, CAMK1, CAMK1D, CAMK2D, CAMK2N1, CAPSL, CARNS1, CATSPER1, CBLN1, CBLN4, CCDC148, CCL13, CCL20, CCNA1, CCND1, CCND2, CD109, CD151, CD200, CD22, CD276, CD36, CD44, CD55, CD58, CD70, CD82, CDADC1, CDC42BPG, CDC42EP1, CDC42EP2, CDC42EP3, CDH22, CDH3, CDH4, CDH6, CDIP1, CDK5RAP2, CDKN1A, CDKN2B, CDO1, CDON, CEACAM6, CEBPA, CEBPG, CELF4, CENPV, CEP170B, CFAP96, CFH, CFI, CFL2, CGN, CGNL1, CHI3L1, CHN2, CHPT1, CHST14, CHST2, CIB4, CIMAP3, CITED1, CKB, CKMT2, CLCF1, CLCNKA, CLCNKB, CLDN1, CLDN10, CLDN16, CLDN2, CLDN23, CLDN3, CLDN7, CLIC5, CLIP2, CLIP3, CLN5, CLU, CMBL, CMTM8, CNTFR, COL13A1, COL23A1, COL8A1, COL8A2, COL9A3, COMP, COPZ2, CORO2A, CORO2B, COX8A, CPAMD8, CPNE4, CPT1A, CRB3, CREB5, CRELD1, CRELD2, CRLF1, CRLF2, CRTC1, CRYGN, CSRP2, CST2, CST4, CST5, CST6, CTDSPL, CTF1, CTSB, CTSC, CTSD, CTSH, CTTN, CTXN1, CWH43, CX3CL1, CXCL14, CXCL17, CXCL8, CXXC4, CXXC5, CYB561, CYCS, CYP17A1, CYP1B1, CYP26B1, CYP27B1, CYP2S1, CYP4B1, CYSLTR2, DAAM2, DAB2IP, DAPK2, DCBLD2, DCLK2, DCSTAMP, DCUN1D3, DDIT3, DDO, DEPDC1B, DGAT2, DHCR7, DHRS3, DHRS7, DIO1, DIO2, DIRAS1, DIRAS3, DKK2, DLC1, DLG4, DLX3, DMD, DMRT3, DNAI7, DNAJB11, DNALI1, DOCK3, DOCK5, DOK5, DOK7, DPP4, DPY19L1, DPY19L2, DPYSL3, DRAM1, DRAXIN, DSC2, DSC3, DST, DTX4, DUOX1, DUOXA2, DUSP14, DUSP5, DUSP6, DUSP8, EBAG9, EBF4, ECE1, ECHDC3, ECM1, EDA, EDA2R, EDARADD, EDN3, EEF1B2, EFHC2, EFNA1, EHD2, EHF, EIF2B2, ELAPOR1, ELF3, ELMO1, ELOVL6, ELOVL7, EMB, EMID1, EMP2, ENAH, ENC1, ENDOD1, ENO2, ENTPD1, ENTPD2, ENTREP2, EPB41L1, EPHA10, EPHA2, EPHB3, EPHX1, EPHX3, EPHX4, EPPK1, EPS8, EPS8L2, ERBB2, ERBB3, ERP27, ESAM, ESPN, ESRRA, ESYT3, ETHE1, ETNK2, ETV1, ETV5, EVA1A, EVPL, EYA2, F2RL1, F5, FA2H, FAAH2, FABP4, FADS2, FAM107A, FAM110B, FAM110C, FAM111A, FAM114A1, FAM117A, FAM167A, FAM171A2, FAM181A, FAM20A, FAM20C, FAM3C, FAM43A, FAM50B, FAM53B, FAM81A, FANCE, FAS, FAXC, FAXDC2, FBLN7, FBN2, FBN3, FBXO10, FBXO32, FBXO9, FCGBP, FCGRT, FDX1, FGF2, FGFBP1, FGFRL1, FHL1, FHOD3, FIBCD1, FKBP1A, FKBP4, FLII, FLRT3, FLVCR2, FN1, FNDC5, FOXA2, FOXJ1, FOXP4, FOXQ1, FREM2, FRMD3, FRMD4B, FRMD5, FSTL3, FTH1, FUCA1, FXYD3, FYN, FZD8, GAB2, GABBR2, GABRB2, GABRB3, GAL3ST3, GALNT10, GALNT12, GALNT7, GAP43, GAS6, GATA3, GATM, GBP3, GCNT4, GCSH, GDF15, GFOD2, GGCT, GJB3, GLDN, GLIS2, GLRB, GLS, GLT1D1, GMPPB, GNA14, GNAI1, GNAS, GNAZ, GOLGA7B, GOLGA8M, GOT1, GPAM, GPD1L, GPER1, GPR132, GPR153, GPR155, GPR160, GPR161, GPR173, GPR27, GPR83, GPRC5B, GPT2, GRAMD1B, GRB14, GRB7, GRHL1, GRHL3, GRIN2C, GSDMA, GSN, GSTM3, GTF2IRD1, GTF3C1, GXYLT2, HACL2, HBA2, HCN4, HERPUD1, HES1, HEY2, HGD, HHATL, HHEX, HIP1, HIRA, HK2, HLA-G, HLF, HMGA1, HMGA2, HMGN5, HPCAL4, HPSE, HRH1, HRK, HS6ST2, HS6ST3, HSD11B2, HSPB7, ICAM1, ICAM5, ID1, ID3, IDH1, IFIT5, IFNE, IFNLR1, IGBP1, IGDCC4, IGF2BP2, IGFBP6, IGFL2, IGSF1, IGSF3, IGSF9, IKBKE, IKZF2, IL11RA, IL17RD, IL18R1, IL1RAP, IL1RN, IL22RA1, IL23A, IL33R, IL36R, IL36RN, INAFM2, INF2, INHBB, INMT, INPP4A, INPP5J, INSL3, IQGAP2, IRAK1, IRAK2, IRS2, ISM1, ITGA2, ITGA3, ITGA7, ITGB4, ITGB5, ITGB6, ITM2A, ITPKC, ITPR1, IVD, IVL, JAZF1, JPH1, KATNAL2, KCNAB1, KCNIP3, KCNJ2, KCNK1, KCNK15, KCNK17, KCNK3, KCNK5, KCNN4, KCNQ1, KCNQ3, KCNS3, KCP, KCTD14, KCTD15, KCTD17, KCTD8, KIF5A, KL, KLC3, KLF15, KLF16, KLF5, KLHDC7A, KLHDC8A, KLHDC8B, KLHL2, KLHL3, KLK1, KLK10, KLK11, KLK13, KLK4, KLK6, KLK7, KLRG2, KNSTRN, KRT15, KRT17, KRT18, KRT19, KRT8, KRT80, KSR1, KY, L3MBTL4, LACTB2, LAD1, LAMA1, LAMA5, LAMB3, LAMC2, LAMP5, LCN2, LCN6, LDAF1, LDHB, LDHD, LDLR, LDLRAD3, LDOC1, LEMD1, LENG9, LGALS3, LGALSL, LGI3, LGMN, LIF, LIPG, LIPH, LLGL1, LMAN2L, LMNA, LMO3, LMO4, LNP1, LONRF2, LOX, LPAR1, LPAR5, LRG1, LRP4, LRRC75A, LRRK2, LRRN2, LSR, LTBP1, LTBP3, LURAP1L, LY6E, LY6G6C, LY75, LYNX1, MACC1, MACROD2, MAFF, MAG, MAMLD1, MANF, MAOB, MAP1A, MAP2, MAP3K8, MAP6, MAP7D1, MAPK13, MAPK8IP1, MAPKAPK3, MAPRE2, MAPRE3, MARCKSL1, MARVELD1, MARVELD3, MBIP, MBOAT2, MCTP2, MDH1B, MDK, ME1, MEAF6, MED13, MEDAG, MEGF6, MERTK, MET, MEX3A, MEX3D, MFAP2, MFGE8, MGAT3, MGAT4B, MGAT4C, MGST1, MICAL2, MIDN, MIEF2, MIOX, MISO1, MISP, MLEC, MLXIPL, MMD, MMP15, MMP16, MMP7, MPC1, MPPED2, MPZL2, MPZL3, MRC2, MREG, MRO, MSMO1, MST1R, MT1E, MT1F, MT1G, MT1H, MT1M, MT1X, MT2A, MTHFD1L, MTMR11, MTMR4, MTMR7, MTURN, MTUS1, MUC1, MUC20, MUC21, MVP, MXI1, MXRA8, MYBPH, MYCL, MYCN, MYH14, MYO1E, MYO1G, MYO3B, NAB2, NAGS, NALF2, NAMPT, NAP1L5, NAPSA, NAV1, NAV2, NCAM1, NCDN, NCMAP, NDRG2, NELL2, NET1, NEXN, NFE2L3, NFIA, NGEF, NGFR, NHERF1, NIPAL2, NLN, NMU, NOD1, NOVA1, NOX4, NPC1, NPC2, NPTXR, NQO1, NRCAM, NRIP1, NRP2, NT5C1A, NT5DC3, NT5E, NUAK2, NUCB2, NUDT11, NUDT16, NUDT17, NUPR1, NXN, OCIAD2, ODC1, OGDHL, OIT3, OLAH, OLFM2, OPLAH, OR2W3, OR4D10, ORMDL3, OSBPL10, OSGIN1, OSGIN2, OSMR, OTOS, P2RY2, PACSIN3, PAIP2B, PALM, PALM3, PAM, PAPLN, PAPSS1, PARD6B, PARP8, PBX3, PBX4, PBXIP1, PC, PCSK2, PDE4C, PDE5A, PDE7B, PDE8B, PDE9A, PDIA3, PDIA4, PDIA5, PDK3, PDLIM1, PDLIM4, PDP1, PDZRN4, PEA15, PEBP1, PEBP4, PELI1, PERP, PEX11A, PFKFB3, PGF, PGM2L1, PHEX, PHF13, PHLDB2, PHYH, PI4K2A, PIANP, PIR, PITPNC1, PKM, PKNOX2, PKP2, PKP4, PLA2G12B, PLA2G4F, PLAG1, PLAU, PLAUR, PLCD1, PLCD3, PLD3, PLEC, PLEKHA4, PLEKHA6, PLEKHB1, PLEKHG4, PLEKHN1, PLIN2, PLK3, PLRG1, PLXNA3, PLXNC1, PMAIP1, PMEPA1, PNMA1, PNP, PNPLA2, PNPLA4, PNPLA5, POLD1, POLI, PON2, POR, PORCN, POU2F3, PPARGC1A, PPIB, PPIC, PPIF, PPM1H, PPM1L, PPP1R13L, PPP1R1B, PPP1R3C, PPP1R3E, PRDM1, PRDX1, PREX2, PRICKLE1, PRICKLE2, PRKACB, PRKCA, PRKG1, PROS1, PROSER2, PRPH2, PRPSAP1, PRR15, PRR15L, PRR29, PRRG4, PRSS1, PRSS16, PRSS22, PRSS23, PRTFDC1, PSAT1, PSD3, PSORS1C1, PSPH, PTCHD4, PTGFRN, PTGS2, PTK2B, PTK7, PTPRE, PTPRG, PTPRU, PXMP4, PYGM, PYROXD2, QDPR, QPCT, QPRT, QSOX1, RAB11FIP4, RAB15, RAB27A, RAB6B, RAI1, RAI14, RAI2, RAMP1, RAP1GAP2, RARB, RARG, RASAL1, RASD2, RASGEF1A, RASGEF1B, RASGRF1, RBMS2, RBPMS2, RCAN2, RCC1, RDH11, RDH5, RGN, RGS16, RGS4, RHOBTB1, RHOBTB2, RHOBTB3, RHOU, RILPL1, RILPL2, RIMS2, RIMS4, RIPK2, RND1, RND2, RNF144A, RNF146, RNF150, RNF183, RNF212, RNF24, RNF39, RNF43, ROR1, RORC, RPRM, RPS4X, RRBP1, RSPH1, RSPH6A, RSPO4, RUNX1, RUNX2, RXRG, RYR1, S100A10, S100A11, S100A16, S100A2, S100A4, S100A6, SACK1A, SACK1G, SAMD11, SAMD4A, SAT1, SC5D, SCARA3, SCARB1, SCEL, SCG5, SCGB2A1, SCN2B, SCNN1A, SCPEP1, SCRIB, SDC3, SDC4, SDF2L1, SDK1, SEC11C, SEC14L2, SEL1L3, SELENBP1, SEMA3D, SEMA4C, SEMA4G, SERPINA1, SERPINB8, SERPINI1, SFN, SFRP1, SFTPB, SFXN3, SGCB, SGIP1, SGK1, SH2D4A, SH3BGR, SH3BP2, SH3PXD2B, SHC3, SHISA4, SHISA6, SHROOM4, SIGLEC15, SIGLEC6, SIPA1L2, SKIL, SLA, SLC15A2, SLC16A2, SLC16A4, SLC18B1, SLC1A5, SLC20A1, SLC22A31, SLC24A3, SLC25A20, SLC25A29, SLC25A33, SLC25A37, SLC25A38, SLC25A42, SLC26A4, SLC26A7, SLC27A2, SLC27A4, SLC27A6, SLC29A4, SLC2A1, SLC2A13, SLC2A3, SLC2A4, SLC30A2, SLC34A2, SLC35D2, SLC35F2, SLC35F3, SLC39A10, SLC39A11, SLC43A1, SLC46A3, SLC4A4, SLC5A8, SLC6A12, SLC6A20, SLC7A2, SLCO4A1, SLIT1, SLIT2, SLITRK4, SLPI, SMAD6, SMIM10, SMIM3, SNAP25, SNPH, SNRPN, SNTA1, SNX22, SNX25, SNX8, SOD3, SORBS2, SORCS2, SOWAHA, SOX4, SPAG5, SPATS2L, SPECC1, SPHK1, SPINT1, SPIRE2, SPOCK1, SPOCK2, SPRY1, SPTBN2, SPX, SQLE, SRPRB, SSBP2, SSC4D, SSTR3, SSX1, ST14, ST3GAL5, ST6GAL1, ST6GALNAC2, ST6GALNAC3, ST6GALNAC5, ST6GALNAC6, ST8SIA4, STAC, STAM, STARD4, STEAP4, STK26, STK32A, STK39, STK40, STMN3, STOM, STON2, STRA6, STRADB, STX2, STX3, STXBP1, STXBP6, SUCLG1, SULF2, SULT1C2, SULT2B1, SUSD1, SUSD4, SUSD5, SV2A, SYBU, SYN1, SYNDIG1, SYNE1, SYNGR1, SYNM, SYNPO, SYPL2, SYT1, SYT11, SYT12, SYT13, SYTL3, SYTL5, TACSTD2, TAGLN2, TANGO2, TBC1D2, TCEAL2, TCERG1L, TCF7L1, TCTA, TDRKH, TEAD3, TEAD4, TENM1, TESC, TFAP2C, TFF3, TGFA, TGFBR1, TGIF1, TGM1, THEM5, THEMIS2, THOC5, THRSP, TIAM1, TIMP1, TIPARP, TLCD2, TLN2, TM4SF1, TM4SF4, TMEM100, TMEM108, TMEM117, TMEM130, TMEM150C, TMEM163, TMEM178A, TMEM178B, TMEM184A, TMEM200A, TMEM215, TMEM217, TMEM220, TMEM229B, TMEM243, TMEM37, TMEM38A, TMEM38B, TMEM43, TMEM47, TMEM59L, TMEM63B, TMEM79, TMEM92, TMEM98, TMPRSS11E, TMPRSS2, TMPRSS3, TMPRSS4, TMPRSS6, TMSB15A, TMSB4X, TMT1B, TNC, TNFAIP8, TNFRSF10A, TNFRSF10B, TNFRSF10C, TNFRSF12A, TNFRSF1A, TNFRSF21, TNFSF15, TNFSF9, TNIK, TOMM34, TOP6BL, TP53INP2, TPBG, TPD52L1, TPMT, TPO, TPST1, TPST2, TREM1, TRIM14, TRIM16, TRIM29, TRIM45, TRIM63, TRNP1, TRO, TRPC5, TRPC6, TSC22D1, TSPAN13, TSPAN33, TSPAN5, TSPAN7, TTC39B, TTYH2, TUBA1A, TUBB6, TUSC1, TUSC3, TXNL1, TYRO3, UACA, UBB, UBE2E2, UBE2QL1, UBXN10, UCHL5, UCP2, UGT8, ULBP1, ULBP2, UNC5B, UNC5CL, UPP1, USP2, UST, VASN, VAT1, VAV3, VDAC3, VEGFA, VGLL1, VIPR1, VLDLR, VSTM2L, VSTM4, VWA5A, VWA7, WASF1, WFS1, WLS, WNT10A, WNT3, WNT4, WNT5A, WSCD2, WTIP, WWOX, XKRX, XPA, YBX3, YIPF1, ZBED3, ZBTB42, ZCCHC12, ZFTA, ZMAT3, ZMAT4, ZMYND12, ZNF114, ZNF22, ZNF319, ZNF589, ZNF860, ZNF883, ZNRF2, ZSWIM4, ZSWIM5, ZYX

Column: Supplementary_Data3.xlsx-Sheet1-Unnamed_1
Genes (820): ABCC3, ABI3BP, ABR, ABTB2, ACACB, ADAMTS9, ADD3, ADH1B, ADM, ADM2, ADORA1, ADRA1B, AGR2, AGR3, AHNAK2, AIF1L, AK1, AKAP12, ALDH1A1, ALDH1A3, ALDH1B1, ALDH3B1, ALOX15B, ALOX5, ALPL, AMIGO2, ANGPTL1, ANK2, ANTXR1, ANXA1, AOX1, APLNR, APOC1, APOD, APOE, AQP4, AQP5, ARC, ARHGAP23, ARHGAP24, ARHGAP36, ARHGAP6, ARL4D, ARMCX3, ASF1B, ASPNAT, ATF3, ATP11A, ATP2C2, AVPR1A, B3GAT1, B3GNT3, B3GNT7, B3GNT8, B4GALNT3, BAIAP3, BBC3, BCL2, BEX1, BHLHE40, BID, BIRC7, BMP1, BMP2, BMP8A, BNIPL, BRINP1, BSPH1, C16orf89, C19orf33, C1QL1, C1R, C1S, C1orf116, C2CD4A, C7, C8orf88, CA12, CA4, CACNG4, CALR, CAMK1D, CAMK2N1, CAPN6, CARNS1, CARTPT, CBLN1, CCDC146, CCL13, CCL17, CCL18, CCL19, CCL21, CCND1, CCND2, CD109, CD164L2, CD1A, CD207, CD24, CD55, CDA, CDC42EP1, CDC42EP2, CDC42EP3, CDC42EP5, CDH16, CDH2, CDH3, CDH4, CDH6, CDKN1A, CDKN2B, CDON, CDT1, CEACAM6, CFD, CFI, CGNL1, CHCHD10, CHI3L1, CHRDL1, CHST2, CITED1, CITED2, CKB, CLCNKA, CLCNKB, CLDN1, CLDN10, CLDN16, CLDN2, CLDN8, CLDN9, CLIP3, CLUL1, CMTM3, CNFN, COL13A1, COL1A1, COL23A1, COL8A1, COL8A2, COL9A3, COMP, CORO2A, CPAP, CPQ, CPXM1, CRABP1, CRABP2, CRELD2, CRLF1, CRYAB, CRYBG3, CSF2, CSGALNACT1, CST2, CST6, CTH, CTHRC1, CTSC, CTSH, CTSS, CTXN1, CUX2, CWH43, CX3CL1, CXCL12, CXCL14, CXCL17, CYBRD1, CYP1B1, CYP2S1, CYP7B1, CYSLTR2, CYTH3, DAOA, DAPK2, DCN, DCSTAMP, DDB2, DEFB103A, DEFB103B, DEFB105A, DEFB105B, DEFB114, DEFB115, DEFB135, DEPTOR, DES, DGKI, DHRS3, DIO1, DIO2, DIRAS3, DLG2, DLG4, DNAJB4, DNALI1, DOCK9, DOK7, DPP4, DPP6, DPT, DRAM1, DTX4, DUSP1, DUSP4, DUSP5, DUSP6, DYSF, E2F1, EBF4, EBI3, ECE1, ECM1, EDA2R, EDIL3, EDN3, EFEMP1, EGR1, EGR2, EGR3, ELF3, ELMO1, EMILIN2, ENDOD1, ENPP1, ENTPD1, ENTPD2, EPHA3, EPHB1, EPHB3, EPS8, ERBB3, ERP27, ESM1, ESPN, ETHE1, ETNK2, ETV4, ETV5, EVA1A, EVPL, EYA2, F10, F2R, F8A2, FABP4, FAM167A, FAM171A2, FAM180B, FAM20A, FAM43A, FAXC, FAXDC2, FBLN1, FBLN2, FBLN5, FBLN7, FCGBP, FDCSP, FGFR2, FGL2, FHDC1, FHL1, FHL2, FHOD1, FIBIN, FJX1, FLRT1, FMOD, FN1, FNDC4, FOLR1, FOS, FOSB, FOXA2, FOXJ1, FOXQ1, FRAS1, FRMD3, FRMD5, FSTL3, FTCDNL1, FXYD5, G0S2, GABBR2, GABRB2, GABRD, GADD45B, GALE, GALNT7, GAP43, GATM, GBP1, GDF10, GDF15, GGCT, GGT6, GIMD1, GJA1, GJA4, GJB3, GJB6, GLDC, GLT1D1, GLT8D2, GLUL, GNA14, GOLT1A, GPC3, GPM6A, GPR183, GPR4, GPR83, GPRC5B, GPX3, GRB7, GRHL3, GRIN2C, GSTM3, HBA2, HBB, HES4, HES6, HEY2, HGD, HIGD1B, HKDC1, HLA-DQB2, HLA-G, HLF, HMGA2, HNRNPCL3, HPCAL4, HPN, HRH1, HS6ST2, HSD11B2, HSD17B6, HSPB6, HSPB8, HTRA3, HYOU1, ICAM1, ICAM5, ID3, ID4, IER2, IER5L, IGF2BP2, IGFBP2, IGFBP6, IGFBPL1, IGFL2, IGSF1, IL1RAP, IL33, IMPA2, INAFM2, INF2, INHBB, IP6K3, IPCEF1, IQGAP2, IRS1, ISM1, ISYNA1, ITGA2, ITGA3, ITGB4, ITM2A, ITPR1, IVL, IYD, JAG2, JUN, KCNAB1, KCNIP3, KCNIP4, KCNJ2, KCNK2, KCNN4, KCNQ1, KCNQ3, KDELR3, KHDRBS2, KIF12, KIT, KLF6, KLF9, KLHDC8A, KLK10, KLK11, KLK4, KLK6, KLK7, KRT17, KRT19, KRT80, KRTAP19-6, KRTAP19-7, KRTAP20-1, KRTAP20-3, KRTAP20-4, KRTAP21-3, KRTAP22-2, KRTAP23-1, KRTAP25-1, KRTAP6-2, KRTAP6-3, LAD1, LAMB3, LAMP5, LAYN, LCE3B, LCE3C, LCN2, LCN6, LDHD, LEMD1, LEUTX, LGALS1, LGALS3, LGI3, LGMN, LIFR, LINGO2, LIPG, LIPH, LMO3, LMOD1, LONRF2, LONRF3, LOXL2, LPAR1, LPAR5, LPL, LRG1, LRIG1, LRP1B, LRP2, LRP4, LRRC2, LRRC75A, LRRK2, LTF, LUM, LURAP1L, LY6E, LYVE1, MAFB, MAGEB5, MAMDC2, MAMLD1, MAN1A1, MANEAL, MAP3K6, MAPK4, MARCO, MATN2, MCAM, MDFI, MDK, MET, MFAP2, MFAP4, MFGE8, MGAT3, MIOX, MISP, MMP11, MMP7, MMRN1, MPPED2, MPZL2, MRC2, MRO, MROH6, MT1A, MT1E, MT1F, MT1G, MT1H, MT1M, MT1X, MTCH1, MTHFD1L, MTMR11, MUC1, MUC21, MVP, MXRA8, MYADM, MYO1G, MYOC, NAB2, NANOGNB, NAPSA, NCAM1, NCS1, NELL2, NFE2L3, NGEF, NICOL1, NID1, NKAIN4, NMS, NMU, NOD1, NPC2, NPDC1, NPS, NPTXR, NR1D1, NR4A1, NR4A3, NRCAM, NRP2, NUAK2, NUGGC, NUPR1, OCA2, ODAM, OGDHL, OGN, OMD, OR2AP1, OR4C5, OR52E2, OR5I1, OTOS, P4HA2, PAK3, PALM, PAPSS2, PBX4, PC, PCP4, PCSK1N, PCSK2, PDE4C, PDE5A, PDE9A, PDLIM3, PDLIM4, PDLIM7, PDZK1IP1, PELI1, PERP, PFKFB2, PGF, PHLDA2, PHLDA3, PHYHIP, PI16, PID1, PIWIL1, PKHD1L1, PKIA, PKNOX2, PLA2G12B, PLA2G7, PLA2R1, PLAC9, PLAG1, PLAU, PLAUR, PLCD3, PLCH1, PLEKHA4, PLEKHH1, PLEKHN1, PLSCR4, PLXNC1, PLXND1, PNP, PODN, POSTN, PPARGC1A, PPP1R15A, PPP1R1B, PRDM1, PRKCQ, PRKX, PROS1, PROX1, PRPS1, PRR15, PRR15L, PRR36, PRSS22, PRSS23, PRTG, PSD3, PTCHD4, PTGDS, PTP4A3, PTPRE, QPCT, QSOX1, RAB27A, RAG2, RAMP1, RAP1GAP, RAPGEF5, RASD2, RASSF6, RASSF9, RCAN1, RDH5, REN, RGS16, RGS2, RGS8, RIMS4, RMI2, RNF150, RNF24, ROR2, RPS6KA6, RRAD, RSPO4, RUNX1, RUNX2, RXRG, RYR1, RYR2, S100A1, S100A11, S100A5, S100A6, SAMD1, SAMD11, SCARA5, SCD, SCEL, SCG5, SCN1B, SCUBE3, SDC2, SDC3, SDC4, SDK1, SEL1L3, SELENBP1, SEMA3D, SEMA3F, SEMA6B, SERINC2, SERPINA1, SERPINF1, SERTM1, SESN3, SEZ6L2, SFN, SFRP2, SFTA2, SFTPA1, SFTPB, SGCD, SGPP2, SH3RF1, SHROOM4, SIPA1L2, SLC16A2, SLC1A1, SLC1A5, SLC22A31, SLC25A15, SLC25A25, SLC26A4, SLC26A7, SLC27A6, SLC29A4, SLC30A2, SLC34A2, SLC35F2, SLC39A14, SLC43A3, SLC4A4, SLC5A5, SLC5A8, SLIT1, SLPI, SMAD9, SMOC2, SNAI1, SNTA1, SNX25, SOD3, SORBS2, SORD, SOX4, SPINK2, SPINT1, SPINT4, SPOCK1, SPOCK2, SPP1, SPRY4, SPTBN2, SPX, SRCIN1, SREBF1, SRF, SRL, SRPX, SSX1, ST3GAL5, ST6GALNAC5, STARD13, STK32A, STRA6, STX11, STXBP5L, SUCNR1, SYNDIG1, SYNE1, SYT12, SYTL1, SYTL3, SYTL5, TACSTD2, TBC1D2, TBC1D4, TCEAL2, TCEAL5, TCF7L1, TDRD9, TENM1, TESC, TFCP2L1, TFF1, TFF2, TFF3, TG, TGFA, TGFB1, TGFBI, TGFBR1, TGM2, THRSP, TIAM1, TIMP1, TK1, TLE1, TLE4, TM4SF4, TMC6, TMEM100, TMEM119, TMEM139, TMEM163, TMEM164, TMEM171, TMEM215, TMEM220, TMEM59L, TMEM79, TMEM92, TMOD1, TMPRSS4, TMPRSS6, TNC, TNFRSF10C, TNFRSF11B, TNFRSF12A, TNFRSF21, TNS3, TOB1, TOP6BL, TP53INP2, TPD52L1, TPO, TPPP, TREM1, TREM2, TRIM29, TRIM47, TRIM58, TRIM64, TRIM64C, TRPC5, TSC22D1, TUB, TUSC3, UBE2QL1, UCN, ULBP2, UNC5B, UNC5CL, UPK3A, UPP1, USP17L5, USP54, UST, VASN, VSTM2L, VWA1, WASF3, WDR72, WFDC9, WFS1, WNT10A, WNT11, WSCD2, WWOX, XKRX, XPR1, ZBTB16, ZCCHC12, ZFP36, ZFP36L2, ZFPM2, ZMAT3, ZMAT4, ZNF804B

Column: Supplementary_Data3.xlsx-Sheet1-Unnamed_2
Genes (420): ABCC3, ABR, ABTB2, ACACB, ADAMTS9, ADM2, AGR2, AHNAK2, ALDH1A1, ALDH1A3, ALDH3B1, ALOX15B, ALOX5, AMIGO2, ANXA1, AQP4, ARHGAP23, ARHGAP24, ARHGAP36, ARL4D, ARMCX3, ASPNAT, ATP11A, B3GAT1, B3GNT3, B3GNT7, B4GALNT3, BAIAP3, BEX1, BHLHE40, BID, BMP1, BMP8A, BNIPL, BRINP1, C16orf89, C19orf33, C1QL1, C1orf116, C2CD4A, CA4, CACNG4, CALR, CAMK1D, CAMK2N1, CARNS1, CBLN1, CCL13, CCND1, CCND2, CD109, CD55, CDC42EP1, CDC42EP2, CDC42EP3, CDH3, CDH4, CDH6, CDKN1A, CDKN2B, CDON, CEACAM6, CFI, CGNL1, CHI3L1, CHST2, CITED1, CKB, CLCNKA, CLCNKB, CLDN1, CLDN10, CLDN16, CLDN2, CLIP3, COL13A1, COL23A1, COL8A1, COL8A2, COL9A3, COMP, CORO2A, CRELD2, CRLF1, CST2, CST6, CTSC, CTSH, CTXN1, CWH43, CX3CL1, CXCL14, CXCL17, CYP1B1, CYP2S1, CYSLTR2, DAPK2, DCSTAMP, DHRS3, DIO1, DIO2, DIRAS3, DLG4, DNALI1, DOK7, DPP4, DRAM1, DTX4, DUSP5, DUSP6, EBF4, ECE1, ECM1, EDA2R, EDN3, ELF3, ELMO1, ENDOD1, ENTPD1, ENTPD2, EPHB3, EPS8, ERBB3, ERP27, ESPN, ETHE1, ETNK2, ETV5, EVA1A, EVPL, EYA2, FABP4, FAM167A, FAM171A2, FAM20A, FAM43A, FAXC, FAXDC2, FBLN7, FCGBP, FHL1, FN1, FOXA2, FOXJ1, FOXQ1, FRMD3, FRMD5, FSTL3, GABBR2, GABRB2, GALNT7, GAP43, GATM, GDF15, GGCT, GJB3, GLT1D1, GNA14, GPR83, GPRC5B, GRB7, GRHL3, GRIN2C, GSTM3, HBA2, HEY2, HGD, HLA-G, HLF, HMGA2, HPCAL4, HRH1, HS6ST2, HSD11B2, ICAM1, ICAM5, ID3, IGF2BP2, IGFBP6, IGFL2, IGSF1, IL1RAP, INAFM2, INF2, INHBB, IQGAP2, ISM1, ITGA2, ITGA3, ITGB4, ITM2A, ITPR1, IVL, KCNAB1, KCNIP3, KCNJ2, KCNN4, KCNQ1, KCNQ3, KLHDC8A, KLK10, KLK11, KLK4, KLK6, KLK7, KRT17, KRT19, KRT80, LAD1, LAMB3, LAMP5, LCN2, LCN6, LDHD, LEMD1, LGALS3, LGI3, LGMN, LIPG, LIPH, LMO3, LONRF2, LPAR1, LPAR5, LRG1, LRP4, LRRC75A, LRRK2, LURAP1L, LY6E, MAMLD1, MDK, MET, MFAP2, MFGE8, MGAT3, MIOX, MISP, MMP7, MPPED2, MPZL2, MRC2, MRO, MT1E, MT1F, MT1G, MT1H, MT1M, MT1X, MTHFD1L, MTMR11, MUC1, MUC21, MVP, MXRA8, MYO1G, NAB2, NAPSA, NCAM1, NELL2, NFE2L3, NGEF, NMU, NOD1, NPC2, NPTXR, NRCAM, NRP2, NUAK2, NUPR1, OGDHL, OTOS, PALM, PBX4, PC, PCSK2, PDE4C, PDE5A, PDE9A, PDLIM4, PELI1, PERP, PGF, PKNOX2, PLA2G12B, PLAG1, PLAU, PLAUR, PLCD3, PLEKHA4, PLEKHN1, PLXNC1, PNP, PPARGC1A, PPP1R1B, PRDM1, PROS1, PRR15, PRR15L, PRSS22, PRSS23, PSD3, PTCHD4, PTPRE, QPCT, QSOX1, RAB27A, RAMP1, RASD2, RDH5, RGS16, RIMS4, RNF150, RNF24, RSPO4, RUNX1, RUNX2, RXRG, RYR1, S100A11, S100A6, SAMD11, SCEL, SCG5, SDC3, SDC4, SDK1, SEL1L3, SELENBP1, SEMA3D, SERPINA1, SFN, SFTPB, SHROOM4, SIPA1L2, SLC16A2, SLC1A5, SLC22A31, SLC26A4, SLC26A7, SLC27A6, SLC29A4, SLC30A2, SLC34A2, SLC35F2, SLC4A4, SLC5A8, SLIT1, SLPI, SNTA1, SNX25, SOD3, SORBS2, SOX4, SPINT1, SPOCK1, SPOCK2, SPTBN2, SPX, SSX1, ST3GAL5, ST6GALNAC5, STK32A, STRA6, SYNDIG1, SYNE1, SYT12, SYTL3, SYTL5, TACSTD2, TBC1D2, TCEAL2, TCF7L1, TENM1, TESC, TFF3, TGFA, TGFBR1, THRSP, TIAM1, TIMP1, TM4SF4, TMEM100, TMEM163, TMEM215, TMEM220, TMEM59L, TMEM79, TMEM92, TMPRSS4, TMPRSS6, TNC, TNFRSF10C, TNFRSF12A, TNFRSF21, TOP6BL, TP53INP2, TPD52L1, TPO, TREM1, TRIM29, TRPC5, TSC22D1, TUSC3, UBE2QL1, ULBP2, UNC5B, UNC5CL, UPP1, UST, VASN, VSTM2L, WFS1, WNT10A, WSCD2, WWOX, XKRX, ZCCHC12, ZMAT3, ZMAT4
